Paper: PMC12684407
Source: Rummagene, which extracts columns of genes from supplementary tables. Genes are given as human symbols even where the study used another organism, and not in the table's order.

Column: peerj-13-20345-s004.xlsx-Sheet1-Gene
Genes (39): CASP9, BIRC3, CASP2, CASP7, CASP6, ARHGDIB, BIRC2, GZMB, LMNA, BAK1, BAX, TP53, EIF2S1, BID, ENDOG, CASP4, PRKCA, LMNB2, STAT1, CASP10, AIFM1, CASP1, BIK, CASP3, LMNB1, APAF1, ATM, TLN1, PARP1, DFFB, XIAP, CASP8, PRKCB, BCL2, AKT1, BAD, PRF1, DFFA, DIABLO
